Paper: PMC5989201
Source: Rummagene, which extracts columns of genes from supplementary tables. Genes are given as human symbols even where the study used another organism, and not in the table's order.

Column: 41467_2018_4441_MOESM10_ESM.xlsx-Sheet1-Supplementary_Data_7_Primer_sets_used_for_single-cell_real-time_RT-PCR
Caption: immunophenotypes of target cells, including controls, are presented in Supplementary Data 6 and the **7**  Supplementary Data 7
Genes (83): ACTB, AFF1, ALDH1A1, BCL11A, BMI1, BMPR2, CBX2, CBX4, CBX6, CBX7, CBX8, CD109, CD34, CEBPA, CSF1R, CSF2RA, CTNNB1, CXCR4, DNMT1, DNMT3A, EED, ETV6, EZH1, EZH2, FGFR1, FLI1, FLT3, FOXO3, GAPDH, GATA1, GATA2, GATA3, GFI1, GFI1B, GMNN, HOXA9, HOXB4, IFITM1, IGF1R, IGF2R, IKZF1, IL3RA, IL6R, IL6ST, KIT, KLF10, KLF13, KLF3, LMO2, MLLT1, MLLT3, MPL, MYB, MYC, NFE2, NFE2L2, NOTCH1, NOTCH2, NOTCH4, PGK1, PHC1, PROM1, PTPRC, RBPJ, RING1, RUNX1, SMAD1, SMAD2, SMAD3, SMAD4, SMAD5, SMAD7, SPI1, SUZ12, TAL1, TCF7, TFRC, TGFBR1, TGFBR2, TGFBR3, TRDMT1, VPREB3, XBP1

Column: 41467_2018_4441_MOESM8_ESM.xlsx-Sheet1-Supplementary_Data_5_List_of_antibodies_used_in_this_study
Caption: Lin- cells from multiple donors were stained with various monoclonal antibodies (mAbs) (Supplementary Data **5**)  Supplementary Data 5
Genes (23): CD14, CD19, CD2, CD24, CD33, CD34, CD38, CD4, CD7, CD93, CEACAM6, CEACAM8, CXCR4, FLT3, GYPA, IL7R, ITGA2B, ITGA6, MME, NCAM1, PTPRC, THY1, VNN2
